Paper: PMC11096435
Gene lists read by software from the paper's tables and supplementary files (Rummagene). Names were converted to human gene symbols, whatever the organism studied; row order is not kept.

Column: mmc1.pdf-3-Gene_name; mmc3.pdf-29-Gene_name
Genes (6): GPRC5A, CLIC5, LAMP3, NKX2-1, SFTPA2, CAV1
